Source: Rummagene, which extracts columns of genes from supplementary tables. Genes are given as human symbols even where the study used another organism, and not in the table's order.

Genes (24): CIZ1, PRRT2, MR1, TAF1, CTNNB1, NUS1, KCNB1, THAP1, TOR1A, PRKRA, SGCE, ANO3, SPR, ATP1A3, GCH1, TH, CNTNAP1, SUCLG1, GNAO1, SLC2A1, COQ8A, GNAL, HIBCH, RELN
Column: 41439_2022_207_MOESM1_ESM.xlsx-Table_S1-Table_S1_Genes_associated_with_DYTs
Caption: selected 80 variants located in 26 genes known to be associated with DYT (Table **S1**)  Supplementary Table S1

Genes (13): TH, SLC2A1, ATP1A3, GNAL, SGCE, TUBB4A, ANO3, PRKRA, PRRT2, PNKD, THAP1, TAF1, TOR1A
Column: 41439_2022_207_MOESM1_ESM.xlsx-Table_S1-Unnamed_2
Caption: selected 80 variants located in 26 genes known to be associated with DYT (Table **S1**)  Supplementary Table S1

Paper: PMC9395531
